Source: Rummagene, which extracts columns of genes from supplementary tables. Genes are given as human symbols even where the study used another organism, and not in the table's order.

Genes (21): MMAA, CPS1, FUT6, MMUT, MTHFR, DPEP1, MMACHC, NOX4, SLC17A3, CLYBL, TCN2, HNF1A, FOLR3, FUT2, ALPL, MTR, TCN1, CUBN, CD320, ABCD4, CBS
Column: 12916_2021_1977_MOESM1_ESM.docx-0-Nearby_gene
Caption: and B vitamins were identified at the genome-wide significance threshold (p < 5 × **1**)  Additional file 1

Genes (12): DPEP1, MTHFR, FUT2, MMACHC, NOX4, MMUT, CPS1, CUBN, HNF1A, CBS, MTR, SLC17A3
Column: 12916_2021_1977_MOESM1_ESM.docx-1-Nearby_gene
Caption: and B vitamins were identified at the genome-wide significance threshold (p < 5 × **1**)  Additional file 1

Paper: PMC8063383
